Source: Rummagene, which extracts columns of genes from supplementary tables. Genes are given as human symbols even where the study used another organism, and not in the table's order.

Genes (12): PTPRC, KLRK1, NCAM1, CD4, CD69, TIGIT, CD226, PDCD1, CD19, HAVCR2, CD8A, SELL
Column: hs9-6-e794-s001.docx-0-Antigen_Target

Genes (15): FUT4, CD4, CD19, CD69, NCAM1, CD33, IL7R, CD8A, CCR7, CCR4, PDCD1, CD274, CCR6, CXCR3, CD14
Column: hs9-6-e794-s001.docx-1-Antigen_Target

Genes (6): CD19, PTPRC, CD8A, CD4, NCAM1, CD33
Column: hs9-6-e794-s001.docx-4-Antigen_Target

Genes (78): CD27, NCR1, TNFRSF12A, CCL17, IFNG, ANGPT1, IL12RB1, IL33, TNFSF12, CA9, IL13, CD40, CSF1, CD28, PDCD1LG2, TNFRSF4, NOS3, TEK, IL15, HMOX1, KIR3DL1, MMP12, PTN, CD70, FGF2, ADA, TNF, CRTAM, CXCL1, CCL20, TNFSF14, CXCL9, CD83, IL7, CX3CL1, CXCL10, CXCL11, CCL19, TNFRSF9, IL6, DCN, MMP7, IL2, GZMH, HGF, VEGFA, IL5, IL4, ICOSLG, ADGRG1, PDCD1, TNFSF10, CXCL12, LAMP3, IL18, FASLG, GZMA, GZMB, TNFRSF21, CD244, ARG1, CD40LG, CCL3, CCL23, CD8A, CXCL8, KLRD1, CXCL13, CD4, CXCL5, CD5, ANGPT2, CD274, EGF, LAG3, PGF, IL10, CCL4
Column: hs9-6-e794-s001.docx-6-Protein_name_abbreviation

Paper: PMC9619233
